Source: Rummagene, which extracts columns of genes from supplementary tables. Genes are given as human symbols even where the study used another organism, and not in the table's order.

Genes (10): RPSA, EEF2, HSP90AA1, GAPDH, RPS6, RPL13A, RPLP0, HSPA8, RPS20, EEF1G
Column: IJB-22-e3827.nxml-Table_1-Gene_ID

Paper: PMC11364928
